Source: Rummagene, which extracts columns of genes from supplementary tables. Genes are given as human symbols even where the study used another organism, and not in the table's order.

Genes (1799): AADACL3 AADACL4 AADAT ABCG1 ABHD1 ABHD4 ABRACL ABTB3 ACACB ACAP3 ACAT2 ACIN1 ACOT7 ACP1 ACSF3 ACSL1 ACSL6 ACSS3 ACTL8 ACTR6 ACTRT2 ADAD2 ADAM17 ADAM29 ADAMTS18 ADARB1 ADAT2 ADCY3 ADCY4 ADGB ADGRF3 ADGRG6 ADHFE1 ADI1 ADPRHL1 ADRA2B AFDN AGA AGBL5 AGMAT AGPAT3 AGPAT4 AGRN AGTRAP AHDC1 AHNAK2 AHRR AIG1 AIRE AJAP1 AJUBA AKAP1 AKAP12 AKAP6 AKR7A2 AKR7A3 AKR7L ALDH1L2 ALDH4A1 ALK ALKAL1 ALKAL2 ALKBH2 ALLC ALPL ALX1 AMDHD1 ANG ANGPTL7 ANHX ANKFN1 ANKLE2 ANKRD11 ANKRD23 ANKRD30BL ANKRD36 ANKRD36C ANKRD37 ANKRD39 ANKRD65 ANKS1B ANO4 ANXA10 AP1G2 AP4S1 APAF1 APELA APEX1 APOB APPBP2 APPL2 APRT ARFGEF1 ARFGEF3 ARFIP1 ARHGAP10 ARHGAP5 ARHGEF10L ARHGEF16 ARHGEF19 ARHGEF33 ARHGEF40 ARID1A ARID1B ARID5A ARL1 ARMC1 ASAP2 ASAP3 ASB5 ASCL1 ASCL4 ASIC5 ASPH ASTL ASXL2 ATAD2B ATAD3A ATAD3B ATAD3C ATL2 ATMIN ATP13A2 ATP2B1 ATP2C2 ATP4B ATP5IF1 ATP6V1C2 ATP6V1H ATRAID AUNIP AURKAIP1 B3GALT5 B3GALT6 BABAM2 BACE2 BANP BAZ1A BBS10 BCAS3 BCL2L2 BCL2L2-PABPN1 BCLAF1 BCO1 BEST3 BHLHE22 BIRC6 BLTP3B BPNT2 BRF1 BRMS1L BTBD6 BTG1 C12orf42 C12orf75 C14orf119 C14orf93 C16orf46 C16orf95 C17orf67 C1GALT1C1L C1QA C1QB C1QC C1QTNF12 C1orf159 C1orf167 C1orf174 C21orf58 C2CD2 C4orf46 C6orf118 C6orf120 C8orf34 C8orf44-SGK3 CA4 CA5A CA6 CA8 CAD CALML6 CAMK2N1 CAMTA1 CAPN13 CAPN14 CAPS2 CAPZB CARMIL3 CASP3 CASP9 CASZ1 CATSPER4 CBFA2T3 CBLN3 CBR4 CBS CCDC110 CCDC121 CCDC127 CCDC170 CCDC182 CCDC27 CCDC28A CCDC38 CCDC59 CCER1 CCNB1IP1 CCNL2 CCR6 CCT2 CD164L2 CD52 CDA CDC16 CDC42 CDC42EP3 CDC42SE2 CDCA4 CDH13 CDH15 CDH24 CDK10 CDK11A CDK11B CDK17 CDKL4 CDKN2A CDKN2AIP CDKN2B CDT1 CDYL2 CEBPD CEBPE CEBPZ CEBPZOS CELA2A CELA2B CELA3A CELA3B CENPA CENPN CENPO CENPS CENPS-CORT CENPU CEP104 CEP170B CEP290 CEP43 CEP44 CEP72 CEP83 CEP85 CFAP107 CFAP410 CFAP54 CFAP74 CFAP96 CFAP97 CFL2 CGREF1 CHAMP1 CHCHD7 CHCT1 CHD5 CHD7 CHD8 CHFR CHMP1A CHMP4A CHPT1 CHST11 CIAO1 CIB4 CIBAR2 CIDEB CIMIP2C CIMIP5 CIROZ CITED2 CKAP4 CLBA1 CLCN3 CLCN6 CLCNKA CLCNKB CLDN20 CLDN22 CLDN24 CLEC14A CLEC3A CLIC4 CLIP4 CLMB CLSTN1 CLTC CLVS1 CMA1 CMC2 CMIP CMKLR1 CMPK2 CMTM5 CNKSR1 CNKSR3 CNNM3 CNNM4 CNOT2 CNR2 CNTNAP3 CNTNAP3B COCH COIL COL18A1 COL6A1 COL6A2 COLEC11 COPS5 CORO1C CORT COTL1 COX4I1 COX7A2L CPA6 CPE CPLANE2 CPM CPNE6 CPNE7 CPSF3 CPSF6 CPTP CRADD CRH CRIM1 CRIP1 CRIP2 CRISPLD2 CROCC CRY1 CRYAA CRYBG2 CSF2 CSMD3 CSPP1 CSRP2 CSTB CTNNBIP1 CTRC CTSG CTSO CTU2 CUEDC1 CUL4A CYBA CYP1B1 CYP4V2 CYP7A1 CYP7B1 CYRIA CYS1 DACT2 DAD1 DAO DBNDD1 DCAF11 DCDC2C DCHS2 DCLK2 DCN DCPH1 DCTD DCUN1D2 DDI2 DDOST DDX1 DDX51 DDX60 DDX60L DEF8 DEFB115 DEFB130A DEFB134 DEFB135 DEPDC4 DFFA DFFB DGKE DHDDS DHRS1 DHRS2 DHRS3 DHRS4 DHRS4L2 DHX40 DHX57 DIP2A DISP3 DLL1 DMRTA1 DNAAF1 DNAJC11 DNAJC16 DNAJC27 DNAJC5B DNAJC5G DNAJC8 DNMT3A DNMT3L DORIP1 DPEP1 DPY30 DPYSL5 DRAM1 DRAXIN DRC1 DRC4 DSCAM DTD2 DTNB DUSP2 DUSP6 DUX4 DVL1 DYNLL2 DYNLRB2 DYNLT1 DYNLT2 E2F2 E2F6 E2F7 EAPP ECE1 ECT2L EDDM3A EDDM3B EEA1 EFHD2 EFR3B EFS EGLN3 EHD3 EID3 EIF2AK2 EIF2B4 EIF4G3 EIPR1 ELAC1 ELK3 ELOA EMC1 EMC8 EMC9 EMILIN1 EML4 ENO1 ENPP6 EP400 EPB41 EPHA2 EPHA8 EPHB2 EPM2A EPX EPYC ERMARD ERRFI1 ERVH48-1 ESPN ESR1 ETFA ETFDH EXOC3 EXOSC10 EXTL1 EYA1 EYA3 EZR F10 F11 F7 FAAP20 FAHD2A FAHD2B FAM110B FAM110C FAM110D FAM120B FAM131C FAM149A FAM174A FAM177A1 FAM178B FAM228A FAM228B FAM3B FAM43B FAM76A FAM86B1 FAM86B2 FAM90A1 FANCA FANCM FAT1 FBLIM1 FBRSL1 FBXO2 FBXO30 FBXO31 FBXO33 FBXO42 FBXO44 FBXO5 FBXO6 FBXO8 FBXW7 FCN3 FER1L5 FEZ2 FGA FGB FGD6 FGG FGR FHAD1 FHDC1 FHIP1A FICD FITM1 FKBP1B FKBP3 FNDC1 FNDC10 FNDC4 FNIP1 FNIP2 FOSL2 FOXA1 FOXC2 FOXD4L6 FOXF1 FOXG1 FOXL1 FRG1 FRG2 FRMD1 FRS2 FSCB FSTL5 FTCD FUCA1 FUCA2 G2E3 GABRD GALE GALM GALNS GALNT14 GALNT4 GALNT7 GALNT9 GALNTL6 GAN GAREM2 GARIN6 GAS2L3 GAS6 GASK1B GATB GATD3 GCKR GCSH GDF7 GDPD1 GEMIN2 GEMIN6 GEN1 GGH GINM1 GINS2 GK3 GLIPR1 GLIPR1L1 GLIPR1L2 GLRA3 GLRB GLT8D2 GMEB1 GMPR2 GNB1 GNPTAB GOLGA3 GPAT2 GPATCH11 GPATCH3 GPM6A GPN1 GPN2 GPR132 GPR153 GPR157 GPR3 GPR31 GPR33 GREB1 GRHL1 GRHL3 GRIA2 GRK1 GRM1 GRTP1 GSE1 GTF2H5 GTF3C2 GUCY1A1 GUCY1B1 GZMB GZMH H6PD HAAO HADHA HADHB HAL HAND2 HAUS4 HCFC2 HEATR5A HEATR5B HEATR6 HEBP2 HECA HECTD1 HELT HES2 HES3 HES4 HES5 HFE HINT1 HIVEP2 HLA-A HLA-DQA1 HLA-DQB1 HLA-F HLA-G HLF HMGB2 HMGCL HMGN2 HNRNPC HNRNPCL1 HNRNPCL2 HNRNPCL3 HNRNPCL4 HNRNPLL HNRNPR HOMEZ HP1BP3 HPCAL1 HPF1 HPGD HS1BP3 HSBP1 HSD17B2 HSDL1 HSF2BP HSF5 HSP90B1 HSPB7 HSPG2 HTR1D HTR6 IAH1 ICMT ICOSLG ID2 ID3 IFFO2 IFI6 IFNGR1 IFNLR1 IFT172 IGF1 IGF2R IGSF21 IGSF5 IKBIP IL13 IL17C IL20RA IL22RA1 IL22RA2 IL25 IL3 IL4 IL5 ING2 INSM2 INTS11 IPCEF1 IPO4 IRF1 IRF2 IRF8 IRF9 ISCU ISG15 ITGB1BP1 ITGB2 ITPRIPL1 ITSN2 IYD JAG2 JPH3 JPH4 KANSL3 KATNA1 KAZN KCNAB2 KCNC2 KCNF1 KCNG3 KCNG4 KCNIP3 KCNJ18 KCNK3 KCNMB4 KCNS3 KDF1 KDM1A KERA KHK KHNYN KIAA0513 KIAA2013 KIDINS220 KIF17 KIF1B KIF25 KIF3A KIF3C KIR2DL1 KIR2DL2 KIR2DL3 KIR2DS1 KIR2DS2 KIR2DS3 KIR2DS4 KIR2DS5 KIR3DL3 KITLG KLF11 KLHDC4 KLHDC7A KLHL17 KLHL2 KLHL21 KLHL28 KLHL29 KLHL33 KLHL36 KLKB1 KRR1 KRTAP10-1 KRTAP10-10 KRTAP10-11 KRTAP10-12 KRTAP10-2 KRTAP10-3 KRTAP10-4 KRTAP10-5 KRTAP10-6 KRTAP10-7 KRTAP10-8 KRTAP10-9 KRTAP12-1 KRTAP12-2 KRTAP12-3 KRTAP12-4 KRTCAP3 LACTB2 LACTBL1 LAMP1 LAPTM4A LATS1 LBH LCLAT1 LDAH LDLRAD2 LDLRAP1 LIN28A LIN7A LMAN2L LOC102724428 LOC102724594 LOC102724652 LPA LPIN1 LPO LRAT LRATD1 LRBA LRCOL1 LRFN5 LRP10 LRP11 LRP2BP LRRC10 LRRC14B LRRC3 LRRC38 LRRC47 LRRIQ1 LSS LTA4H LTB4R LTB4R2 LTBP1 LTV1 LUM LUZP1 LYN LYPLA1 LYPLA2 LYRM7 LYZ LZIC MAB21L2 MACO1 MAD2L2 MAF MAL MAN1C1 MAP1LC3B MAP3K4 MAP3K5 MAP3K6 MAP4K3 MAP7 MAP9 MAPK4 MAPRE3 MAS1 MASP2 MATN3 MBIP MBOAT2 MBTPS1 MC1R MCF2L MCM3AP MCM4 MCMDC2 MDGA2 MDM2 MDP1 ME2 MEAK7 MECR MED18 MEGF6 MEIKIN MEMO1 METAP2 METTL17 METTL25 METTL3 MEX3C MFAP2 MFAP3L MFN2 MFSD2B MGAT4C MIA2 MIB2 MICOS10 MICOS10-NBL1 MIIP MIPOL1 MIS18BP1 MKS1 MLYCD MMD MMEL1 MMP14 MMP17 MMP23B MND1 MON1B MORN1 MORN2 MOS MPC1 MPHOSPH6 MPO MPV17 MRO MRPL15 MRPL18 MRPL20 MRPL33 MRPL42 MRPL52 MRPS23 MRPS5 MRTO4 MSC MSGN1 MSI2 MSMO1 MTA1 MTA3 MTAP MTERF2 MTFR1 MTFR1L MTFR2 MTHFD1L MTHFR MTHFSD MTMR4 MTNR1A MTOR MTRF1L MUC19 MUL1 MVD MX1 MX2 MXRA8 MYBL1 MYBPC1 MYCN MYCT1 MYF5 MYF6 MYH6 MYH7 MYOM3 MYRFL MYT1L NACA2 NADK NAF1 NAP1L1 NAV3 NBAS NBL1 NBPF1 NBPF3 NCAPH NCMAP NCOA1 NCOA2 NDRG2 NDUFA12 NDUFAF7 NDUFV3 NECAB2 NECAP2 NEDD1 NEDD8 NEDD8-MDP1 NEIL3 NEK1 NEURL3 NFATC4 NFKBIA NFYB NGDN NHSL1 NIPAL3 NKAIN3 NKX2-1 NKX2-8 NLRC4 NMBR NMNAT1 NOC2L NOC4L NOG NOL10 NOL9 NOP9 NOPCHAP1 NOVA1 NOX3 NPAS3 NPBWR1 NPHP4 NPPA NPPB NPY1R NPY2R NPY5R NR0B2 NR1H4 NR2C1 NR3C2 NRBP1 NRL NSMAF NT5C1B NT5C1B-RDH14 NT5DC3 NTN4 NTS NTSR2 NUAK1 NUBPL NUDC NUDT14 NUDT4 NUDT7 NUP107 NUP37 NUP43 NYNRIN ODC1 OLIG3 OPRD1 OPRK1 OPRM1 OR10G2 OR10G3 OR11G2 OR11H12 OR11H2 OR11H4 OR11H6 OR4C45 OR4D1 OR4D2 OR4E1 OR4E2 OR4F16 OR4F29 OR4F5 OR4K1 OR4K13 OR4K14 OR4K15 OR4K17 OR4K2 OR4K5 OR4L1 OR4M1 OR4M2 OR4N2 OR4N5 OR4Q3 OR5AU1 OR6S1 OSBPL8 OSGEP OSGIN1 OSR1 OST4 OTOF OTOGL OTUD3 OXA1L OXER1 P2RX2 P4HA2 PABPN1 PABPN1L PACRG PACS2 PADI1 PADI2 PADI3 PADI4 PADI6 PAFAH2 PAH PALLD PANK4 PAQR7 PARK7 PARP2 PARPBP PAWR PAX7 PAX9 PBOV1 PCARE PCBP3 PCID2 PCK2 PCMT1 PCMTD1 PCNT PCP4 PCTP PDCD2 PDCD6 PDE10A PDE7A PDE7B PDE9A PDGFC PDIA6 PDIK1L PDLIM3 PDLIM4 PDPN PDXK PENK PER3 PERM1 PERP PEX10 PEX14 PEX3 PEX7 PFKL PFN4 PGAM5 PGD PHACTR2 PHACTR4 PHF10 PHF13 PHLDA1 PIEZO1 PIGV PIK3CD PINK1 PIP4P1 PITHD1 PKD1L2 PKDCC PKNOX1 PLA2G2A PLA2G2C PLA2G2D PLA2G2E PLA2G2F PLA2G5 PLAG1 PLAGL1 PLB1 PLCG2 PLCH2 PLD4 PLEKHG1 PLEKHG4B PLEKHG5 PLEKHG7 PLEKHH2 PLEKHM2 PLEKHN1 PLG PLOD1 PLRG1 PLXNC1 PMCH PNLDC1 PNN PNP PNRC2 POC1B POC1B-GALNT4 POFUT2 POLE POLR3B POMC POTEB3 POTEG POTEM PPDPFL PPFIA2 PPID PPIL4 PPM1D PPM1E PPM1G PPP1CB PPP1R12A PPP1R14C PPP1R3E PPP1R42 PPP1R8 PPP2R3C PRAMEF1 PRAMEF10 PRAMEF11 PRAMEF12 PRAMEF13 PRAMEF14 PRAMEF15 PRAMEF17 PRAMEF18 PRAMEF19 PRAMEF2 PRAMEF20 PRAMEF22 PRAMEF25 PRAMEF26 PRAMEF27 PRAMEF33 PRAMEF4 PRAMEF5 PRAMEF6 PRAMEF7 PRAMEF8 PRDM14 PRDM15 PRDM16 PRDM2 PRDM4 PRDM7 PREB PREX2 PRIMPOL PRKCZ PRKD1 PRKD3 PRKDC PRKN PRMT2 PRMT5 PRMT9 PROM2 PRORP PROZ PRPF39 PRR11 PRR18 PRR30 PRSS48 PRXL2B PSMA6 PSMB1 PSMB11 PSMB5 PSME1 PSME2 PTAFR PTPRB PTPRN2 PTPRQ PTPRR PTPRU PTRH2 PTRHD1 PTTG1IP PUM2 PUS1 PUSL1 PWP1 PWP2 PXDN PXDNL PXMP2 QKI QPCT RAB10 RAB2A RAB2B RAB32 RAB3IP RAB42 RABGGTA RAD50 RAD51AP2 RAD51C RAET1E RAET1G RAET1L RALGAPA1 RAP1B RAP1GAP RAPGEF2 RAPGEF6 RASA3 RASGRP3 RASSF9 RB1CC1 RBKS RBM23 RBM46 RBP7 RCAN3 RCC1 RCC2 RDH14 REC8 REM2 REPS1 RER1 RERE RFX4 RGS17 RGS20 RHCE RHD RHOB RIC8B RIPK3 RIPK4 RLIG1 RMDN2 RMND1 RNASE1 RNASE10 RNASE11 RNASE12 RNASE13 RNASE2 RNASE3 RNASE4 RNASE6 RNASE7 RNASE8 RNASE9 RNASEH1 RNASET2 RNF144A RNF166 RNF175 RNF186 RNF207 RNF212B RNF223 RNF31 RNF43 RNFT1 ROCK2 RP1 RPA2 RPGRIP1 RPL10L RPL11 RPL13 RPL22 RPS20 RPS3A RPS6KA1 RPS6KA2 RPS6KB1 RPS7 RRM2 RRP1 RRP1B RRS1 RSAD2 RSPH1 RSPH3 RSRP1 RUNX3 RWDD4 RXFP1 S100B SALL2 SAMD11 SAMD5 SAP30 SART3 SASH1 SCAF8 SCFD1 SCNN1D SCPEP1 SCRG1 SCYL2 SDC1 SDCBP SDF4 SDHA SDHB SDR16C5 SDR39U1 SDR42E1 SEC23A SELENOI SELENON SELPLG SEMA4C SEPTIN4 SERAC1 SESN2 SF3B5 SF3B6 SFN SFRP2 SFSWAP SFT2D1 SGK3 SH2D5 SH3BGRL3 SH3D19 SH3RF1 SH3YL1 SHPRH SIK1 SKA2 SKI SLC17A8 SLC19A1 SLC22A1 SLC22A17 SLC22A2 SLC22A3 SLC22A31 SLC22A4 SLC22A5 SLC25A21 SLC25A3 SLC25A33 SLC25A34 SLC25A4 SLC2A5 SLC2A7 SLC30A2 SLC30A3 SLC30A6 SLC35D3 SLC35E2B SLC35E3 SLC35F6 SLC37A1 SLC38A8 SLC39A2 SLC41A2 SLC45A1 SLC4A1AP SLC5A6 SLC5A8 SLC66A1 SLC66A3 SLC6A15 SLC7A5 SLC7A7 SLC7A8 SLC8A1 SLC9A1 SLC9A3 SLC9D1 SLCO5A1 SLX9 SMAD4 SMC6 SMG8 SMIM1 SMIM31 SMOC2 SMPDL3B SNAI2 SNAI3 SNRNP200 SNRPF SNTG1 SNTG2 SNX17 SNX25 SNX6 SNX9 SOCS2 SOD2 SORBS2 SOS1 SOX11 SOX17 SPAST SPATA21 SPATA2L SPATA31A1 SPATA31A5 SPATA31A6 SPATA31A7 SPATA31H1 SPATA33 SPATA4 SPATC1L SPCS3 SPDYA SPEN SPG7 SPIC SPIDR SPIRE2 SPMIP2 SPOCK3 SPSB1 SPTSSA SRARP SRD5A2 SRM SRP54 SRRM1 SRSF1 SRSF10 SRSF4 SRSF7 SSH1 SSTR1 SSU72 ST18 STAB2 STARD7 STMN1 STOX2 STPG1 STRN STRN3 STX11 STX12 STXBP5 STXBP6 SULF1 SULT6B1 SUMO3 SUMO4 SUPT16H SUPT4H1 SUPT7L SVOP SYCE1L SYCP3 SYF2 SYNE1 SYNJ2 SYT1 SYTL1 SYTL3 SZRD1 TAB2 TAF12 TAF1B TAF1C TAGAP TARDBP TAS1R1 TAS1R2 TAS1R3 TBP TBX2 TBX4 TBXT TCEA1 TCEA3 TCF23 TCF24 TCF25 TCP1 TCP11L2 TDG TDO2 TDRD15 TEDC1 TEKT4 TENM3 TENT5B TEP1 TEX14 TEX22 TEX46 TFB1M TFDP1 TFF1 TFF2 TFF3 TGM1 TGS1 THADA THAP3 THBS2 THEMIS2 THTPA THUMPD2 TIAM2 TIGD4 TINF2 TKTL2 TLL1 TLR2 TLR3 TM9SF1 TMA16 TMCC3 TMCO4 TMEM100 TMEM119 TMEM121 TMEM127 TMEM131L TMEM144 TMEM154 TMEM178A TMEM18 TMEM181 TMEM184C TMEM192 TMEM200B TMEM201 TMEM214 TMEM222 TMEM240 TMEM242 TMEM253 TMEM255B TMEM263 TMEM266 TMEM278 TMEM50A TMEM51 TMEM52 TMEM68 TMEM82 TMPO TMPRSS2 TMPRSS3 TMTC2 TMTC3 TNFAIP3 TNFRSF14 TNFRSF18 TNFRSF1B TNFRSF25 TNFRSF4 TNFRSF8 TNFRSF9 TOGARAM1 TOGARAM2 TOX TOX4 TP53I3 TP73 TPO TPPP TPPP2 TPRG1L TRAM1 TRAPPC10 TRAPPC11 TRAPPC12 TRAPPC2L TRAPPC6B TRIB2 TRIM2 TRIM25 TRIM37 TRIM43 TRIM43B TRIM54 TRIM55 TRIM60 TRIM61 TRIM63 TRIML1 TRIML2 TRMT61B TRNAU1AP TRNP1 TRPA1 TRPM2 TSLIG3A TSNARE1 TSPAN19 TSPEAR TSPOAP1 TSSK4 TTC27 TTC32 TTC34 TTC5 TTC6 TTLL10 TTLL2 TTPA TUBB3 TUBD1 TULP4 TXLNB TXNRD1 U2AF1 UBASH3A UBE2G2 UBE2J2 UBE2N UBE2V2 UBE4B UBIAD1 UBR4 UBXN10 UBXN11 UBXN2A UBXN2B UCN UFSP2 ULBP1 ULBP2 ULBP3 ULK1 UMODL1 UNC93A UNG UPF3A UQCC6 UQCRHL USP10 USP17L2 USP17L7 USP30 USP32 USP44 USP48 UST UTP20 UTRN UTS2 VAMP3 VAT1L VCPIP1 VEGFC VEZF1 VEZT VIP VIT VMP1 VPS13D VPS9D1 VSNL1 VTA1 VWA1 VWA5B1 VXN WASF2 WASHC3 WASHC4 WDCP WDR17 WDR27 WDR35 WDR4 WDR43 WDTC1 WFDC1 WNT4 WRAP73 WSCD2 WTAP WWC2 WWOX XDH XKR4 XKR8 XKR9 YBEY YEATS4 YIPF4 YPEL2 YPEL5 YTHDF2 YTHDF3 YWHAQ ZBTB17 ZBTB2 ZBTB21 ZBTB40 ZBTB48 ZC2HC1B ZC3H11D ZC3H12D ZC3H18 ZCCHC14 ZDHHC11 ZDHHC14 ZDHHC17 ZDHHC18 ZDHHC7 ZFHX2 ZFP36L2 ZFP42 ZFPM1 ZNF10 ZNF140 ZNF2 ZNF219 ZNF26 ZNF268 ZNF276 ZNF436 ZNF469 ZNF512 ZNF513 ZNF514 ZNF593 ZNF605 ZNF683 ZNF705D ZNF717 ZNF778 ZNF84 ZNF891 ZNG1E ZNG1F
Column: 41467_2026_69762_MOESM11_ESM.xlsx-FigureS1C-FigureS1C_CNV_data

Paper: PMC13076896
